Paper: PMC10894266 (part 2 of 5)
Source: Rummagene, which extracts columns of genes from supplementary tables. Genes are given as human symbols even where the study used another organism, and not in the table's order.

Column: 42003_2024_5898_MOESM3_ESM.xlsx-Day8_Conserved_vs_Unique-Endo_Dn_0_4
Genes (374): ABCA10, ABCC4, ABL2, ACKR4, ACTBL2, ACTR3C, ADAMTSL2, ADCY4, ADGRB2, ADM2, AFAP1L2, AFF3, AHRR, AK5, ALPL, AMIGO2, AMPD3, ARHGAP18, ARHGAP29, ARHGEF2, ARL4C, ASPHD2, ASRGL1, ASTN2, ATCAY, ATF3, ATP2B1, ATP8B1, ATP9A, ATXN7L1, BAHCC1, BAIAP2L1, BBC3, BCOR, BEX2, BICDL1, BIRC3, BLTP3A, BMAL2, BMF, C1orf198, C4A, C4B, C6orf132, CACNG6, CADM1, CALB2, CARD10, CARS1, CASP1, CBLN2, CCDC125, CCDC14, CCDC85C, CCN1, CCND1, CD34, CDCP1, CDH24, CDHR3, CEBPG, CELSR2, CEMIP2, CHAC1, CHAF1B, CHDH, CHODL, CHRM2, CISD1, CMTM4, CNIH3, CNNM2, CNTN5, COCH, COL12A1, COL13A1, COXFA4L2, CPEB2, CPNE2, CREB3L1, CREB5, CRIM1, CROT, CSF2RB, CSRNP1, CSRP2, CYRIB, DACH1, DENND2B, DGKI, DIO2, DISC1, DNMT3B, DOCK5, DOCK6, DOP1B, DPF3, DPYSL3, DTWD2, DUSP14, DUSP6, DYRK2, EDN1, EEF1A2, EGR1, EGR2, EGR3, EHD3, ENC1, EPB41, EPHA2, ERCC2, ETHE1, ETV4, ETV5, EVA1A, F2RL1, FAM171A1, FAM171B, FAM20C, FAM43A, FARP1, FAT1, FGF5, FGFR1, FGL2, FHOD3, FMN2, FMNL3, FOSB, FOSL1, FOXQ1, FRMD4A, FRMD6, FRY, FUCA1, GBP4, GDF15, GLI1, GPER1, GPR3, GPR63, GPSM3, GRB7, GSAP, GSDMB, HDAC9, HES1, HID1, HIVEP1, HK2, HMCN1, HMGA1, HMGA2, HRK, HSBP1L1, HTR1D, ICAM1, IER3, IER5L, IL13RA1, IL24, IL27RA, IL32, IL34, IL4R, IL6, INPP5J, IRF2BPL, ISM1, ISYNA1, ITGA2, ITGA3, ITGA7, ITPRID2, KAZN, KCNA3, KIRREL3, KISS1, KLHL5, KRT15, KRT18, KRT19, KRT8, KRTAP1-5, LEPR, LIF, LOXL2, LOXL4, LRATD2, LRRC61, LRRC8C, LTBP2, LYPD1, MAFF, MAP3K7CL, MARCHF4, MB21D2, MBNL3, MBOAT1, MCM5, MCM7, MEOX1, MGAT5, MIPEP, MMP1, MMP10, MMP12, MMP3, MSI2, MTHFD2, MXRA5, MYCN, MYEF2, MYO10, MYO1B, NCKAP5, NCOR2, NEK6, NEK7, NEO1, NEU3, NFKBIE, NHERF2, NHS, NIPAL4, NMT2, NREP, NSD2, NT5DC1, NTM, NUAK1, OCIAD2, ODAD2, OTUD3, PAFAH1B3, PAG1, PAK1, PALM2AKAP2, PATJ, PCED1B, PCK2, PCNX2, PDCD1LG2, PDGFC, PELI1, PFKFB3, PHACTR2, PHGDH, PHTF2, PIK3CD, PKD1L1, PLCXD2, PLEK2, PLK2, PLK3, PMAIP1, POU2F2, PPFIBP2, PRAG1, PRR5L, PRRT1, PRSS3, PSAT1, PSG1, PSG3, PSG6, PSIP1, PSTPIP2, PTCHD4, PTPRK, PXN, PYROXD2, RAB3B, RAPGEF3, RAPGEFL1, RARRES2, RASGRF1, RASGRF2, RASSF5, RCAN2, RFLNB, RGL1, RGMB, RGS3, RGS5, RHOBTB3, RHPN2, RINL, ROBO3, RPS6KA6, RRAD, RTKN2, RUMY1, RUNX1, RUNX2, SACK1G, SACS, SALL2, SAMD10, SAMD12, SCG5, SECTM1, SEMA4F, SEPTIN11, SERTAD4, SFRP4, SGIP1, SH2B3, SH3RF1, SHMT2, SHROOM3, SIGLEC15, SIX4, SLC14A1, SLC20A2, SLC35F2, SLC35F3, SLC45A3, SLC6A9, SLC7A5, SLC9A7, SLCO2A1, SLCO4A1, SMAD1, SMAD3, SMURF2, SPRED2, SPRED3, SPRY2, SPRY4, STARD10, STX1B, STX6, STXBP5, SULF1, SYT16, SYTL5, TCF4, TEAD4, TENM4, TEX29, TIFA, TMEM158, TMEM164, TMEM25, TMPO, TNFRSF12A, TNFSF18, TNFSF4, TPBG, TRIM59, UNC5B, USP53, VAMP4, VASH2, VDR, VSTM4, WARS1, WEE1, WNK4, WWC2, YARS1, ZFP36L2, ZNF185, ZNF215, ZNF217, ZNF281, ZNF365, ZNF469, ZNF775, ZNF792, ZPLD1, ZSWIM4

Column: 42003_2024_5898_MOESM3_ESM.xlsx-Day8_Conserved_vs_Unique-Normal_Dn_0_4
Genes (164): AARS1, ABL2, ADAM19, ADM2, ALDH1L2, AMIGO2, AP3M2, ARHGAP18, ARHGEF2, ASNS, ASPH, ATF4, ATF5, ATP11C, ATP8B1, AXL, BAIAP2L1, BCAR3, BCL3, BICC1, BMAL2, CA9, CALB2, CARS1, CCDC14, CCL11, CCND1, CCSAP, CD2AP, CDCP1, CEBPG, CHAC1, CISD1, CNNM2, CNTN5, COL12A1, COL13A1, COXFA4L2, CREB3L1, DACH1, DENND1B, DNMBP, DOP1B, DPF3, DUSP14, DUSP6, EGR1, EIF4EBP1, EML4, ENO1, EPPK1, EPRS1, ETV5, EZR, FAM20C, FCHSD2, FLNB, FLNC, FOSL1, FRMD4A, GAPDH, GDF15, GLI1, GPT2, HMGA1, HMGA2, HYCC1, IARS1, IER5L, IFFO2, IL33, IL6, INHBE, ITPRID2, KCNA3, KCTD16, KHDRBS3, KLHL5, KRT15, KRT18, KRT19, KRT34, KRT8, LIF, LOX, LOXL2, LYPD1, MAP3K7CL, MICAL2, MTHFD2, MXRA5, MYO1B, NEK7, NHS, NMT2, NTM, NUAK1, PACS1, PAK1, PCED1B, PCK2, PDCD1LG2, PDGFC, PDK1, PFKP, PHGDH, PHTF2, PIMREG, PKM, POU2F2, PRDX6, PSAT1, PSTPIP2, PTPRB, PTPRK, PVR, PXN, RAB3B, RFX2, RGMB, RGS3, RIN3, RPS6KA6, SACS, SEMA7A, SERPINB7, SHB, SHMT2, SIPA1L3, SLC14A1, SLC1A5, SLC2A3, SLC6A9, SLC7A1, SLC7A5, SLC9A7, SMURF2, SPRED2, SPRY2, SRGAP2, SSTR1, STK39, SYT7, SYTL5, TAGLN2, TARS1, TCEA1, TMEM158, TNFSF4, TPBG, TRIB3, TSEN15, TUBA1C, TUBB, UNC5B, WARS1, WNK4, WNT7B, WWC2, XPOT, YARS1, ZNF281, ZNF703, ZPLD1

Column: 42003_2024_5898_MOESM6_ESM.xlsx-Day0_genelist-Unnamed_0
Genes (539): ABCA4, ABHD4, ACE, ACP3, ACTA2, ADAM12, ADAM19, ADAMTS1, ADAMTS17, ADAMTS19, ADAMTS5, ADAMTSL1, ADAP1, ADARB1, ADRA1D, ADRA2C, AFAP1L2, AFF3, AK4, AKAP19, AKT3, ALDH1B1, ALDH1L1, ALPP, ANK1, ANOS1, ANPEP, ANXA8, APCDD1L, APOD, ARHGAP1, ARHGAP20, ARHGEF4, ARHGEF5, ARRB1, ASTN2, ATP10A, ATP2B1, ATP6V0D2, ATP6V1C2, ATXN7L1, AVEN, B4GALNT2, BCAT1, BDNF, BEND7, BFSP1, BGN, BHLHE41, BLVRA, BMP2K, BMP4, BRINP1, C1QTNF6, C1orf115, C1orf21, C5orf46, CA12, CABCOCO1, CABLES1, CACNA1C, CACNB4, CALHM5, CBLN2, CBS, CCDC122, CCDC69, CCDC80, CCND2, CD200, CD55, CD74, CD83, CDH2, CDH6, CDHR3, CDK14, CHDH, CHRM3, CHST1, CHST2, CILP2, CLEC3B, CLTCL1, CMKLR2, CNN1, CNNM1, CNTN4, COL11A1, COL15A1, COL24A1, COL27A1, COL28A1, COLEC12, CPE, CPS1, CRABP2, CREB5, CRLF1, CSGALNACT1, CSRP1, CTPS1, CTSS, CX3CL1, CYGB, DACT1, DAPK1, DBP, DCLK2, DENND2A, DES, DHCR24, DHPS, DHRS3, DKK2, DMGDH, DNAH11, DNAJB4, DNAJC22, DNAJC6, DNALI1, DOCK4, DOP1B, DPP6, DPYSL3, DSE, DUSP10, DYSF, EDIL3, EMB, EMILIN2, EML1, ENAH, ENC1, ENOSF1, EPDR1, EPHB2, EPOR, EPPK1, ERMP1, ERVMER34-1, ESYT3, ETS2, ETV6, EVA1A, EXTL1, EYA4, F2RL3, FABP4, FABP5, FAM124A, FAM184B, FANK1, FBXO2, FBXO32, FGF14, FGFR2, FIBIN, FIGN, FLI1, FLNC, FN1, FNIP2, FOXC2, FOXD1, FOXL1, FOXQ1, FRMD5, FRZB, FST, FZD7, GAB2, GABRA2, GAL3ST3, GALNT10, GALNT12, GARS1, GAS6, GATA6, GCH1, GDF10, GDNF, GJA3, GLS, GMNC, GNG2, GOLGA8M, GPAT3, GPC4, GPC6, GPR183, GRAMD1B, GREB1L, GREM2, GRHL1, GRIN2A, GRM4, GRP, GSG1, H2AC6, H2BC21, H2BC5, HACD4, HAPLN1, HAS3, HEG1, HID1, HLX, HOXC8, HOXD11, HSD11B1, HSD17B2, HSD17B6, HSPA2, HSPB7, HUNK, ID2, IGF2BP1, IGFBP2, IGFBPL1, IGSF3, IL2RB, IL33, IL6, IL6R, INHBA, INSIG1, IP6K3, IPMK, IQCJ-SCHIP1, IRX6, ISLR, ISM1, ISOC1, ITGA7, ITGB1BP2, ITGB8, ITGBL1, ITK, JAZF1, JCAD, JPH2, KCNC4, KCND2, KCNE4, KCNG1, KCNH5, KCNIP3, KCNJ12, KCNK2, KCNK6, KCNMA1, KCNMB4, KCNN3, KCTD12, KIAA1549L, KIRREL3, KLF2, KREMEN1, KRT18, KRT40, KSR1, L1CAM, LACC1, LAMA5, LANCL3, LDLR, LEPR, LGR4, LIF, LIMCH1, LIN7A, LMO3, LMO7, LMOD1, LRATD1, LRRC32, LRRC8C, LSM11, LXN, LYPD1, LZTS1, MAGI1, MAML3, MAN1A1, MAN2A1, MAP1B, MAP6, MARCHF3, MARCHF4, MBNL3, MBOAT1, MBOAT2, MCUB, MDFI, MDGA2, MEDAG, MEGF6, MFAP3L, MFAP5, MGAM, MGAT5, MGST1, MICAL2, MIPEP, MMP27, MN1, MPHOSPH6, MRPS24, MSC, MT1E, MT2A, MTHFD1L, MTSS1, MYC, MYH10, MYH11, MYO7A, MYOCD, MYPN, NABP1, NALCN, NANOS1, NAV1, NAV2, NBPF10, NBPF14, NCAM1, NCKAP5, NCOA7, NDNF, NDRG2, NFASC, NFIB, NFIX, NFKBIA, NGF, NIBAN1, NIPAL1, NKX3-1, NNMT, NOTCH2, NOX4, NPW, NPY4R2, NREP, NRP2, NRTN, NRXN3, NTM, NUAK1, NXPH4, OAF, PABPC4L, PACS1, PALM, PAPPA2, PCDHB15, PCDHGA9, PCOLCE, PCSK9, PDE10A, PDE1C, PDE3B, PDGFA, PDGFD, PDK1, PDLIM5, PDZD2, PFKP, PGM2, PIEZO2, PILRB, PIP5KL1, PITPNM3, PKD1L2, PKDCC, PKIG, PKP2, PLA2R1, PLBD1, PLCB4, PLCG2, PLCL1, PLCL2, PLPP4, PLPPR4, PLS3, POLR3G, PPFIA4, PPP1R12B, PPP1R13L, PPP1R14A, PPT2, PRCD, PREX1, PRKAR1B, PRKD1, PRPSAP2, PRSS35, PRUNE2, PSG3, PTCH1, PTCH2, PTGER4, PTGIR, PTGIS, PTGS2, PTPRD, PTPRG, PXDC1, PXYLP1, PYROXD2, QPCT, RAB3IP, RARRES1, RASGRF2, RASGRP2, RASSF5, RASSF9, RCAN2, RERG, RETREG1, RGCC, RGS4, RIMBP3, RTL10, RUNX1, RYR3, S100A3, S100A4, S1PR5, SBSPON, SCAND3, SCARB1, SCG2, SDK1, SEL1L3, SEMA3A, SEMA3B, SEMA3C, SEMA6A, SEPTIN6, SERINC2, SERPINE1, SERPINE2, SFRP4, SGK1, SH2D4A, SH3GL2, SHROOM4, SIRPA, SLC12A8, SLC1A7, SLC22A23, SLC26A6, SLC2A5, SLC35F3, SLC38A4, SLC41A2, SLC7A5, SLC9A7, SLCO4A1, SMIM43, SNTB1, SNX30, SNX8, SORBS1, SORCS2, SOX13, SOX6, SPINK1, SPINT2, SPSB1, SRGN, SSPN, ST3GAL5, ST6GALNAC3, STX11, SYT9, SYTL2, SYTL5, TAGLN, TBC1D8, TCF7, TCIM, TENM2, TGFBI, TGFBR1, THRB, TIMP1, TINAGL1, TIPE3, TLR1, TLR3, TMCC3, TMEM119, TMEM131L, TMEM164, TMEM182, TMEM26, TMEM37, TMEM47, TMEM54, TMOD2, TNFRSF18, TNFRSF19, TNFRSF21, TNFRSF8, TNS1, TNXB, TOM1L1, TPD52L1, TPM1, TRIB2, TSPAN12, TSPAN18, TSPAN2, TYW1B, UCHL1, ULBP1, ULBP2, VCAN, VDR, VEPH1, VLDLR, VSTM2L, VSTM4, VWA5A, WNK4, WNT4, WNT9A, XK, XYLT1, ZBTB18, ZFPM2, ZNF474, ZNF726, ZSWIM5

Column: 42003_2024_5898_MOESM6_ESM.xlsx-Day0_genelist-gene_name
Genes (542): ABCA4, ABHD4, ACE, ACP3, ACTA2, ADAM12, ADAM19, ADAMTS1, ADAMTS17, ADAMTS19, ADAMTS5, ADAMTSL1, ADAP1, ADARB1, ADRA1D, ADRA2C, AFAP1L2, AFF3, AK4, AKAP19, AKT3, ALDH1B1, ALDH1L1, ALPP, ANK1, ANOS1, ANPEP, ANXA8, APCDD1L, APOD, ARHGAP1, ARHGAP20, ARHGEF4, ARHGEF5, ARRB1, ASTN2, ATP10A, ATP2B1, ATP6V0D2, ATP6V1C2, ATXN7L1, AVEN, B4GALNT2, BCAT1, BDNF, BEND7, BFSP1, BGN, BHLHE41, BLVRA, BMP2K, BMP4, BRINP1, C1QTNF6, C1orf115, C1orf21, C5orf46, CA12, CABCOCO1, CABLES1, CACNA1C, CACNB4, CALHM5, CASP12, CBLN2, CBS, CCDC122, CCDC69, CCDC80, CCND2, CD200, CD55, CD74, CD83, CDH2, CDH6, CDHR3, CDK14, CHDH, CHRM3, CHST1, CHST2, CILP2, CLEC3B, CLTCL1, CMKLR2, CNN1, CNNM1, CNTN4, COL11A1, COL15A1, COL24A1, COL27A1, COL28A1, COLEC12, CPE, CPS1, CRABP2, CREB5, CRLF1, CSGALNACT1, CSRP1, CTPS1, CTSS, CX3CL1, CYGB, DACT1, DAPK1, DBP, DCLK2, DENND2A, DES, DHCR24, DHPS, DHRS3, DKK2, DMGDH, DNAH11, DNAJB4, DNAJC22, DNAJC6, DNALI1, DOCK4, DOP1B, DPP6, DPYSL3, DSE, DUSP10, DYSF, EDIL3, EMB, EMILIN2, EML1, ENAH, ENC1, ENOSF1, EPDR1, EPHB2, EPOR, EPPK1, ERMP1, ERVMER34-1, ESYT3, ETS2, ETV6, EVA1A, EXTL1, EYA4, F2RL3, FABP4, FABP5, FAM124A, FAM184B, FANK1, FBXO2, FBXO32, FGF14, FGFR2, FIBIN, FIGN, FLI1, FLNC, FN1, FNIP2, FOXC2, FOXD1, FOXL1, FOXQ1, FRMD5, FRZB, FST, FZD7, GAB2, GABRA2, GAL3ST3, GALNT10, GALNT12, GARS1, GAS6, GATA6, GCH1, GDF10, GDNF, GJA3, GLS, GMNC, GNG2, GOLGA8M, GPAT3, GPC4, GPC6, GPR183, GRAMD1B, GREB1L, GREM2, GRHL1, GRIN2A, GRM4, GRP, GSG1, H2AC6, H2BC21, H2BC5, HACD4, HAPLN1, HAS3, HEG1, HID1, HLX, HOXC8, HOXD11, HSD11B1, HSD17B2, HSD17B6, HSPA2, HSPB7, HUNK, ID2, IGF2BP1, IGFBP2, IGFBPL1, IGSF3, IL2RB, IL33, IL6, IL6R, INHBA, INSIG1, IP6K3, IPMK, IQCJ-SCHIP1, IRX6, ISLR, ISM1, ISOC1, ITGA7, ITGB1BP2, ITGB8, ITGBL1, ITK, JAZF1, JCAD, JPH2, KCNC4, KCND2, KCNE4, KCNG1, KCNH5, KCNIP3, KCNJ12, KCNK2, KCNK6, KCNMA1, KCNMB4, KCNN3, KCTD12, KIAA1549L, KIRREL3, KLF2, KLHL23, KREMEN1, KRT18, KRT40, KSR1, L1CAM, LACC1, LAMA5, LANCL3, LDLR, LEPR, LGR4, LIF, LIMCH1, LIN7A, LMO3, LMO7, LMOD1, LRATD1, LRRC32, LRRC8C, LSM11, LXN, LYPD1, LZTS1, MAGI1, MAML3, MAN1A1, MAN2A1, MAP1B, MAP6, MARCHF3, MARCHF4, MBNL3, MBOAT1, MBOAT2, MCUB, MDFI, MDGA2, MEDAG, MEGF6, MFAP3L, MFAP5, MGAM, MGAT5, MGST1, MICAL2, MIPEP, MMP27, MN1, MPHOSPH6, MRPS24, MSC, MT1E, MT2A, MTHFD1L, MTSS1, MYC, MYH10, MYH11, MYO7A, MYOCD, MYPN, NABP1, NALCN, NANOS1, NAV1, NAV2, NBPF10, NBPF14, NCAM1, NCKAP5, NCOA7, NDNF, NDRG2, NFASC, NFIB, NFIX, NFKBIA, NGF, NIBAN1, NIPAL1, NKX3-1, NNMT, NOTCH2, NOX4, NPW, NPY4R2, NREP, NRP2, NRTN, NRXN3, NTM, NUAK1, NXPH4, OAF, PABPC4L, PACS1, PALM, PAPPA2, PCDHB15, PCDHGA9, PCOLCE, PCSK9, PDE10A, PDE1C, PDE3B, PDGFA, PDGFD, PDK1, PDLIM5, PDZD2, PFKP, PGM2, PIEZO2, PILRB, PIP5KL1, PITPNM3, PKD1L2, PKDCC, PKIG, PKP2, PLA2R1, PLBD1, PLCB4, PLCG2, PLCL1, PLCL2, PLPP4, PLPPR4, PLS3, POLR3G, PPFIA4, PPP1R12B, PPP1R13L, PPP1R14A, PPT2, PRCD, PREX1, PRKAR1B, PRKD1, PRPSAP2, PRSS35, PRUNE2, PSG3, PTCH1, PTCH2, PTGER4, PTGIR, PTGIS, PTGS2, PTPRD, PTPRG, PXDC1, PXYLP1, PYROXD2, QPCT, RAB3IP, RARRES1, RASGRF2, RASGRP2, RASSF5, RASSF9, RCAN2, RERG, RETREG1, RFLNA, RGCC, RGS4, RIMBP3, RTL10, RUNX1, RYR3, S100A3, S100A4, S1PR5, SBSPON, SCAND3, SCARB1, SCG2, SDK1, SEL1L3, SEMA3A, SEMA3B, SEMA3C, SEMA6A, SEPTIN6, SERINC2, SERPINE1, SERPINE2, SFRP4, SGK1, SH2D4A, SH3GL2, SHROOM4, SIRPA, SLC12A8, SLC1A7, SLC22A23, SLC26A6, SLC2A5, SLC35F3, SLC38A4, SLC41A2, SLC7A5, SLC9A7, SLCO4A1, SMIM43, SNTB1, SNX30, SNX8, SORBS1, SORCS2, SOX13, SOX6, SPINK1, SPINT2, SPSB1, SRGN, SSPN, ST3GAL5, ST6GALNAC3, STX11, SYT9, SYTL2, SYTL5, TAGLN, TBC1D8, TCF7, TCIM, TENM2, TGFBI, TGFBR1, THRB, TIMP1, TINAGL1, TIPE3, TLR1, TLR3, TMCC3, TMEM119, TMEM131L, TMEM164, TMEM182, TMEM26, TMEM37, TMEM47, TMEM54, TMOD2, TNFRSF18, TNFRSF19, TNFRSF21, TNFRSF8, TNS1, TNXB, TOM1L1, TPD52L1, TPM1, TRIB2, TSPAN12, TSPAN18, TSPAN2, TYW1B, UCHL1, ULBP1, ULBP2, VCAN, VDR, VEPH1, VLDLR, VSTM2L, VSTM4, VWA5A, WNK4, WNT4, WNT9A, XK, XYLT1, ZBTB18, ZFPM2, ZNF474, ZNF726, ZSWIM5

Column: 42003_2024_5898_MOESM6_ESM.xlsx-Day2_genelist-Unnamed_0
Genes (679): ABCA1, ABCA4, ABCA6, ABCA8, ABCA9, ACAT2, ACE, ACSL5, ACTA2, ACTBL2, ACTC1, ADAM12, ADAMTS1, ADAMTS17, ADAMTS19, ADAMTS5, ADAMTS9, ADAP1, ADCY1, ADCY7, ADGRG1, ADGRL3, ADH1B, ADRA1D, AFAP1L1, AFDN, AFF3, AGTPBP1, AK4, AKAP19, AKT3, ALDH1B1, ALDH1L1, ALPL, AMIGO2, ANGPTL4, ANK3, ANKRD1, ANKRD29, ANO1, ANPEP, ANXA8, ANXA8L1, AOC3, APCDD1, APCDD1L, APOD, AQP8, ARG2, ARHGAP1, ARHGAP4, ARHGEF3, ARHGEF37, ARHGEF4, ARRB1, ARVCF, ASF1B, ASPHD1, ASTN2, ATOH8, ATP10A, ATP2B1, ATP6V0D2, ATP6V0E2, ATP9A, AURKB, AVEN, AVPR1A, B3GALT5, B3GNT7, BACE2, BACH2, BDNF, BEND7, BFSP1, BHLHE41, BICC1, BLVRA, BMAL2, BMP4, BMP6, BNC2, BRCA1, BTN3A3, C1QL1, CABCOCO1, CABLES1, CACNA1C, CACNA1D, CACNA1G, CACNG6, CALHM5, CAPN6, CARD9, CAVIN2, CBLN2, CCDC184, CCDC80, CCN1, CCN2, CCND2, CCR1, CD200, CD248, CD55, CD74, CDC25B, CDC25C, CDCA3, CDCA7L, CDH26, CDH6, CDHR3, CDK14, CDK17, CDT1, CELSR2, CENPE, CENPF, CEP55, CFAP58, CFD, CHCHD10, CHDH, CHST1, CHST2, CIT, CITED4, CLDN7, CLEC3B, CLIC2, CLSPN, CMKLR2, CNNM1, CNTN4, CNTN5, COCH, COL11A1, COL14A1, COL27A1, COL5A3, COL6A6, COL7A1, COL8A2, CPE, CPEB1, CRABP2, CRLF1, CSGALNACT1, CSMD2, CSRP2, CTPS1, CTRB1, CTSS, CXADR, CXCL14, CYGB, CYP51A1, DACT1, DCLK2, DCN, DEPDC1, DEPP1, DES, DGKI, DHCR24, DHCR7, DHRS3, DKK1, DLX5, DOP1B, DPP6, DPYSL3, DSE, DTL, DTX1, DUSP1, DYNLT5, DYSF, E2F2, EBP, EFEMP1, EFNA5, EGFL6, ELFN2, ELOVL6, EMB, EML1, ENAH, ENC1, EPB41, EPHA4, EPHA6, EPHB2, ERFE, ERMP1, ESYT3, ETV6, EVA1A, EXOC6, EXPH5, EYA2, F10, F13A1, F3, FABP5, FADS1, FADS2, FAIM2, FAM107B, FAM111B, FAM180A, FAM20A, FASN, FBXO32, FDPS, FGF10, FGF14, FGF7, FGFR2, FIBIN, FLI1, FMNL2, FMO1, FMO2, FN1, FNBP1L, FNDC1, FNIP2, FOS, FOXC1, FOXC2, FOXD1, FOXL1, FOXM1, FOXP1, FOXP4, FOXQ1, FREM1, FRMD5, FRY, FST, FZD4, FZD7, GAB2, GALNT12, GALNT17, GARNL3, GAS6, GATA6, GCOM1, GDF6, GDNF, GEM, GGT5, GLDN, GLI1, GLS, GOLGA8M, GPC4, GPC6, GPR20, GPX3, GRAMD1B, GRIN2A, GRIP2, GSTO2, GSTT2B, H2AC6, HAPLN1, HEG1, HJURP, HK2, HLA-A, HLA-C, HMGCR, HMGCS1, HMOX1, HOXC8, HOXD11, HPDL, HSD17B2, HSD17B6, HSPB7, HTRA1, HUNK, ID2, ID3, IDI1, IER3, IGFBPL1, IGSF3, IL2RB, IL31RA, IL4R, IL6, INHBA, INSRR, IQGAP3, ISLR, ITGA11, ITGA7, ITGB4, ITGB8, ITGBL1, ITPKA, ITPRIP, JAKMIP2, JCAD, KCNC4, KCNE4, KCNIP3, KCNJ12, KCNK6, KCNMB4, KIAA1217, KIAA1549L, KIAA1755, KIAA2012, KIF18B, KIF4A, KIFC1, KLF2, KLF4, KNL1, KREMEN1, KRT18, KRT34, KRT7, KRT8, L1CAM, LAMA3, LAMA5, LDHD, LDLR, LEFTY2, LEPR, LGALS2, LGR4, LHCGR, LIMCH1, LIN7A, LIPA, LMCD1, LMO3, LMTK3, LOC102724428, LOC124902694, LOC124903372, LPAR3, LRP1B, LRPAP1, LRRC32, LRRC61, LRRC8C, LSS, LTBP1, LXN, LY6K, LYPD3, LZTS1, MAGED4B, MAGI1, MAMDC2, MAN2A1, MAP2K6, MAP6, MAPT, MARCHF4, MCOLN2, MCUB, MDFI, MET, MEX3B, MFAP4, MFAP5, MGAM, MGLL, MGP, MICAL2, MICU1, MID1IP1, MKI67, MMAB, MMP12, MMP16, MMP3, MN1, MPP7, MSMO1, MT1F, MTHFD1L, MTSS1, MTUS2, MVD, MVK, MXI1, MYBL2, MYEF2, MYH10, MYH3, MYO1D, MYO7A, MYPN, MYRF, MYZAP, N4BP2L1, NAALAD2, NABP1, NALCN, NAV1, NAV2, NBPF14, NCAM1, NDP, NDRG2, NEIL3, NEK2, NES, NFASC, NFATC1, NFIB, NFIX, NFYB, NGF, NKX3-1, NME3, NNMT, NOTCH2, NOX4, NPW, NPY4R2, NR4A3, NREP, NRP2, NTNG2, NTRK1, NUAK1, NUSAP1, NXPH3, NXPH4, OAF, OLAH, OSTF1, OXTR, P4HA3, PACS1, PALLD, PALM, PALM2AKAP2, PAPPA2, PBK, PCDH19, PCDHB15, PCED1B, PCLAF, PCOLCE, PCSK9, PDE1C, PDE3B, PDE7B, PDGFRL, PDK4, PDLIM5, PEAK1, PFKP, PGM2L1, PHOSPHO2, PIEZO2, PIK3R1, PIMREG, PIPOX, PKDCC, PKP2, PKP3, PLA2G4C, PLA2R1, PLAU, PLCB4, PLCG2, PLCL2, PLEKHA6, PLEKHB1, PLIN2, PLK2, PLK4, PLN, PLPP4, PLPPR4, PLS3, PLXDC2, PODN, PPARGC1B, PPFIBP1, PPFIBP2, PPP1R12B, PPP1R13L, PPP1R14A, PPP1R3C, PREX1, PREX2, PRKAR1B, PRKD1, PRUNE2, PSG3, PTCH1, PTGER4, PTGIS, PTPRD, PTPRN, PYROXD2, QPCT, QPRT, RAB11FIP1, RAB3B, RAB3IP, RAI14, RAP1GAP, RARB, RARRES1, RASSF5, RASSF9, RCOR2, REEP4, RERG, RETREG1, RFLNB, RFTN2, RGS22, RGS4, RHOF, RIMBP3, RIN1, ROBO2, RRM2, RSPH9, RTN4R, RUNX1, RUNX2, RYR3, S100A1, S100A3, S100A4, SAMD10, SAMD13, SBSPON, SCAND3, SCD, SCG2, SCGB3A2, SCTR, SCUBE3, SDK1, SEL1L3, SEMA3B, SEMA3C, SEMA6A, SERAC1, SERPINE2, SERTM2, SFRP4, SGK1, SH2D2A, SH3RF1, SHANK2, SHCBP1, SIRPA, SIX2, SKA3, SLC17A9, SLC22A23, SLC25A4, SLC26A6, SLC2A12, SLC2A8, SLC35F2, SLC35F3, SLC37A1, SLC37A2, SLC43A2, SLC9A7, SLCO4A1, SMN1, SNED1, SNTB1, SNX30, SORBS1, SOX18, SOX6, SPAG5, SPART, SPC24, SPHK1, SPINT2, SPIRE2, SPRED3, SPSB1, SQLE, SREBF1, SRGN, SSPN, ST3GAL5, ST3GAL6, ST6GALNAC3, ST8SIA4, STAG3, STAR, STARD4, STARD5, STEAP1B, STK32B, STK40, SULF1, SYNE2, SYT7, SYT9, SYTL2, SYTL5, TENM2, TEX2, TGFBI, THBS1, THEM6, TIMP1, TIMP3, TINAGL1, TIPE3, TK1, TKT, TLCD4, TLR2, TLR3, TLR4, TMEM26, TMEM47, TMEM54, TMOD2, TNFRSF8, TNIK, TPD52L1, TRIL, TRIM47, TRPA1, TRPC3, TSC22D1, TSPAN12, TSPAN2, UBE2C, UCHL1, UHRF1, ULBP1, ULBP2, VCAM1, VDR, VEPH1, VGLL4, VLDLR, VSTM2L, VWC2, WDR62, WNK4, WNT4, WNT6, ZBTB18, ZC3H12B, ZFHX2, ZFHX4, ZFPM2, ZMAT1, ZNF185, ZNF367, ZNF467, ZNF525, ZNF587B, ZNF681, ZNF714, ZNF726, ZNF853, ZSWIM4

Column: 42003_2024_5898_MOESM6_ESM.xlsx-Day2_genelist-gene_name
Genes (677): ABCA1, ABCA4, ABCA6, ABCA8, ABCA9, ACAT2, ACE, ACSL5, ACTA2, ACTBL2, ACTC1, ADAM12, ADAMTS1, ADAMTS17, ADAMTS19, ADAMTS5, ADAMTS9, ADAP1, ADCY1, ADCY7, ADGRG1, ADGRL3, ADH1B, ADRA1D, AFAP1L1, AFDN, AFF3, AGTPBP1, AK4, AKAP19, AKT3, ALDH1B1, ALDH1L1, ALPL, AMIGO2, ANGPTL4, ANK3, ANKRD1, ANKRD29, ANO1, ANPEP, ANXA8, ANXA8L1, AOC3, APCDD1, APCDD1L, APOD, AQP8, ARG2, ARHGAP1, ARHGAP4, ARHGEF3, ARHGEF37, ARHGEF4, ARRB1, ARVCF, ASF1B, ASPHD1, ASTN2, ATOH8, ATP10A, ATP2B1, ATP6V0D2, ATP6V0E2, ATP9A, AURKB, AVEN, AVPR1A, B3GALT5, B3GNT7, BACE2, BACH2, BDNF, BEND7, BFSP1, BHLHE41, BICC1, BLVRA, BMAL2, BMP4, BMP6, BNC2, BRCA1, BTN3A3, C1QL1, CABCOCO1, CABLES1, CACNA1C, CACNA1D, CACNA1G, CACNG6, CALHM5, CAPN6, CARD9, CAVIN2, CBLN2, CCDC184, CCDC80, CCN1, CCN2, CCND2, CCR1, CD200, CD248, CD55, CD74, CDC25B, CDC25C, CDCA3, CDCA7L, CDH26, CDH6, CDHR3, CDK14, CDK17, CDT1, CELSR2, CENPE, CENPF, CEP55, CFAP58, CFD, CHCHD10, CHDH, CHST1, CHST2, CIT, CITED4, CLDN7, CLEC3B, CLIC2, CLSPN, CMKLR2, CNNM1, CNTN4, CNTN5, COCH, COL11A1, COL14A1, COL27A1, COL5A3, COL6A6, COL7A1, COL8A2, CPE, CPEB1, CRABP2, CRLF1, CSGALNACT1, CSMD2, CSRP2, CTPS1, CTRB1, CTSS, CXADR, CXCL14, CYGB, CYP51A1, DACT1, DCLK2, DCN, DEPDC1, DEPP1, DES, DGKI, DHCR24, DHCR7, DHRS3, DKK1, DLX5, DOP1B, DPP6, DPYSL3, DSE, DTL, DTX1, DUSP1, DYNLT5, DYSF, E2F2, EBP, EFEMP1, EFNA5, EGFL6, ELFN2, ELOVL6, EMB, EML1, ENAH, ENC1, EPB41, EPHA4, EPHA6, EPHB2, ERFE, ERMP1, ESYT3, ETV6, EVA1A, EXOC6, EXPH5, EYA2, F10, F13A1, F3, FABP5, FADS1, FADS2, FAIM2, FAM107B, FAM111B, FAM180A, FAM20A, FASN, FBXO32, FDPS, FGF10, FGF14, FGF7, FGFR2, FIBIN, FLI1, FMNL2, FMO1, FMO2, FN1, FNBP1L, FNDC1, FNIP2, FOS, FOXC1, FOXC2, FOXD1, FOXL1, FOXM1, FOXP1, FOXP4, FOXQ1, FREM1, FRMD5, FRY, FST, FZD4, FZD7, GAB2, GALNT12, GALNT17, GARNL3, GAS6, GATA6, GCOM1, GDF6, GDNF, GEM, GGT5, GLDN, GLI1, GLS, GOLGA8M, GPC4, GPC6, GPR20, GPX3, GRAMD1B, GRIN2A, GRIP2, GSTO2, GSTT2B, H2AC6, HAPLN1, HEG1, HJURP, HK2, HLA-A, HLA-C, HMGCR, HMGCS1, HMOX1, HOXC8, HOXD11, HPDL, HSD17B2, HSD17B6, HSPB7, HTRA1, HUNK, ID2, ID3, IDI1, IER3, IGFBPL1, IGSF3, IL2RB, IL31RA, IL4R, IL6, INHBA, INSRR, IQGAP3, ISLR, ITGA11, ITGA7, ITGB4, ITGB8, ITGBL1, ITPKA, ITPRIP, JAKMIP2, JCAD, KCNC4, KCNE4, KCNIP3, KCNJ12, KCNK6, KCNMB4, KIAA1217, KIAA1549L, KIAA1755, KIAA2012, KIF18B, KIF4A, KIFC1, KLF2, KLF4, KLHL23, KNL1, KREMEN1, KRT18, KRT34, KRT7, KRT8, L1CAM, LAMA3, LAMA5, LDHD, LDLR, LEFTY2, LEPR, LGALS2, LGR4, LHCGR, LIMCH1, LIN7A, LIPA, LMCD1, LMO3, LMTK3, LPAR3, LRP1B, LRPAP1, LRRC32, LRRC61, LRRC8C, LSS, LTBP1, LXN, LY6K, LYPD3, LZTS1, MAGED4B, MAGI1, MAMDC2, MAN2A1, MAP2K6, MAP6, MAPT, MARCHF4, MCOLN2, MCUB, MDFI, MET, MEX3B, MFAP4, MFAP5, MGAM, MGLL, MGP, MICAL2, MICU1, MID1IP1, MKI67, MMAB, MMP12, MMP16, MMP3, MN1, MPP7, MSMO1, MT1F, MTHFD1L, MTSS1, MTUS2, MVD, MVK, MXI1, MYBL2, MYEF2, MYH10, MYH3, MYO1D, MYO7A, MYPN, MYRF, MYZAP, N4BP2L1, NAALAD2, NABP1, NALCN, NAV1, NAV2, NBPF14, NCAM1, NDP, NDRG2, NEIL3, NEK2, NES, NFASC, NFATC1, NFIB, NFIX, NFYB, NGF, NKX3-1, NME3, NNMT, NOTCH2, NOX4, NPW, NPY4R2, NR4A3, NREP, NRP2, NTNG2, NTRK1, NUAK1, NUSAP1, NXPH3, NXPH4, OAF, OLAH, OSTF1, OXTR, P4HA3, PACS1, PALLD, PALM, PALM2AKAP2, PAPPA2, PBK, PCDH19, PCDHB15, PCED1B, PCLAF, PCOLCE, PCSK9, PDE1C, PDE3B, PDE7B, PDGFRL, PDK4, PDLIM5, PEAK1, PFKP, PGM2L1, PHOSPHO2, PIEZO2, PIK3R1, PIMREG, PIPOX, PKDCC, PKP2, PKP3, PLA2G4C, PLA2R1, PLAU, PLCB4, PLCG2, PLCL2, PLEKHA6, PLEKHB1, PLIN2, PLK2, PLK4, PLN, PLPP4, PLPPR4, PLS3, PLXDC2, PODN, PPARGC1B, PPFIBP1, PPFIBP2, PPP1R12B, PPP1R13L, PPP1R14A, PPP1R3C, PREX1, PREX2, PRKAR1B, PRKD1, PRUNE2, PSG3, PTCH1, PTGER4, PTGIS, PTPRD, PTPRN, PYROXD2, QPCT, QPRT, RAB11FIP1, RAB3B, RAB3IP, RAI14, RAP1GAP, RARB, RARRES1, RASSF5, RASSF9, RCOR2, REEP4, RERG, RETREG1, RFLNB, RFTN2, RGS22, RGS4, RHOF, RIMBP3, RIN1, ROBO2, RRM2, RSPH9, RTN4R, RUNX1, RUNX2, RYR3, S100A1, S100A3, S100A4, SAMD10, SAMD13, SBSPON, SCAND3, SCD, SCG2, SCGB3A2, SCTR, SCUBE3, SDK1, SEL1L3, SEMA3B, SEMA3C, SEMA6A, SERAC1, SERPINE2, SERTM2, SFRP4, SGK1, SH2D2A, SH3RF1, SHANK2, SHCBP1, SIRPA, SIX2, SKA3, SLC17A9, SLC22A23, SLC25A4, SLC26A6, SLC2A12, SLC2A8, SLC35F2, SLC35F3, SLC37A1, SLC37A2, SLC43A2, SLC9A7, SLCO4A1, SMN1, SNED1, SNTB1, SNX30, SORBS1, SOX18, SOX6, SPAG5, SPART, SPC24, SPHK1, SPINT2, SPIRE2, SPRED3, SPSB1, SQLE, SREBF1, SRGN, SSPN, ST3GAL5, ST3GAL6, ST6GALNAC3, ST8SIA4, STAG3, STAR, STARD4, STARD5, STEAP1B, STK32B, STK40, SULF1, SYNE2, SYT7, SYT9, SYTL2, SYTL5, TENM2, TEX2, TGFBI, THBS1, THEM6, TIMP1, TIMP3, TINAGL1, TIPE3, TK1, TKT, TLCD4, TLR2, TLR3, TLR4, TMEM26, TMEM47, TMEM54, TMOD2, TNFRSF8, TNIK, TPD52L1, TRIL, TRIM47, TRPA1, TRPC3, TSC22D1, TSPAN12, TSPAN2, UBE2C, UCHL1, UHRF1, ULBP1, ULBP2, VCAM1, VDR, VEPH1, VGLL4, VLDLR, VSTM2L, VWC2, WDR62, WNK4, WNT4, WNT6, ZBTB18, ZC3H12B, ZFHX2, ZFHX4, ZFPM2, ZMAT1, ZNF185, ZNF367, ZNF467, ZNF525, ZNF587B, ZNF681, ZNF714, ZNF726, ZNF853, ZSWIM4

Column: 42003_2024_5898_MOESM6_ESM.xlsx-Day4_genelist-Unnamed_0
Genes (569): ABCA10, ABCA8, ACAT2, ACE, ADAM12, ADAMTS1, ADAMTS19, ADAMTS9, ADAMTSL1, ADCY1, ADCY7, ADGRG1, ADH1B, ADH1C, AFAP1L1, AFDN, AKAP19, AKAP6, AKR1C3, ALDH1B1, ALDH1L1, AMIGO2, AMOTL1, ANGPTL4, ANKRD29, ANO1, ANPEP, ANXA8, ANXA8L1, APCDD1, APCDD1L, APOBEC3B, APOD, AQP8, ARHGEF26, ARHGEF28, ARHGEF37, ARHGEF4, ARRB1, ARSI, ARVCF, ASTN2, ATP10A, ATP1B1, ATP9A, AVIL, AZIN2, B3GNT5, BACE2, BACH2, BDNF, BEND7, BFSP1, BHLHE41, BMAL2, BMP4, BMP6, BNC2, BSN, C10orf90, C1QL1, C6orf132, CABCOCO1, CABLES1, CACNA1C, CACNA1G, CACNG6, CACNG8, CALB2, CALHM5, CAPN6, CARD9, CAVIN2, CBLN2, CCDC136, CCDC141, CCDC80, CCN2, CCND2, CCNE2, CCR1, CD200, CD226, CD248, CDC25B, CDHR3, CDK14, CECR2, CELF2, CELSR2, CFD, CHCHD10, CHI3L1, CHRDL2, CHST2, CHST7, CILP, CKB, CLEC3B, CLIC2, CLSTN2, CMKLR2, CNNM1, CNTN4, CNTN5, CNTN6, COL11A1, COL14A1, COL21A1, COL27A1, COL28A1, COL4A4, COL5A3, COL6A6, CPE, CPEB1, CSGALNACT1, CTSL, CX3CL1, CXADR, CXCL14, CXXC5, CYP51A1, DACT1, DACT3, DCHS2, DCLK2, DCN, DGKI, DHCR24, DHCR7, DHRS3, DIPK2A, DIRAS2, DKK1, DLX5, DOK5, DOP1B, DPM3, DPYSL3, DSE, DYSF, EFEMP1, EFNA5, EMB, EN2, ENAH, ENC1, ENPP1, EPB41, EPHA4, EPHA6, EPHB2, ERMP1, ERVMER34-1, ETV5, ETV6, EVA1A, F10, FABP4, FABP5, FADS1, FADS2, FAIM2, FAM20A, FANK1, FASN, FBXO32, FGF14, FGF7, FGFR2, FIBIN, FLI1, FMNL2, FMO2, FN1, FNBP1L, FOXC1, FOXC2, FOXL1, FOXP4, FREM1, FRMD5, FRY, FRZB, FST, FUT1, GAL, GAL3ST3, GALNT12, GAS6, GATA6, GCH1, GCNT1, GCOM1, GDF10, GDNF, GEM, GGT5, GOLGA8M, GPBAR1, GPC3, GPC4, GPC6, GPR183, GPR20, GRAMD1B, GRIN2A, GRIP2, H2AC6, HDAC9, HEG1, HIPK2, HK2, HLA-A, HMCN1, HMGCR, HMGCS1, HOXC8, HSD17B2, HSPB7, HTRA1, HUNK, ID2, ID3, IDI1, IGSF3, IL2RB, IL31RA, IL4R, IL6, IMPA2, INHBA, INSRR, IP6K3, IQGAP3, ISLR, ISM1, ITGA11, ITGA7, ITGB4, ITGB8, ITGBL1, ITPRIP, JAKMIP2, JCAD, KCNE4, KCNH5, KCNIP3, KCNJ12, KCNMB4, KIAA1217, KIAA1549L, KIAA1755, KLF4, KREMEN1, KRT18, L1CAM, LCP1, LDLR, LGALS2, LIMCH1, LIN7A, LIPA, LIPE, LMCD1, LMO3, LMTK3, LOC124903372, LRATD1, LRRC32, LRRC61, LRRC9, LSS, LXN, LY6K, LZTS1, MACC1, MACF1, MAGEE1, MAGI1, MAN2A1, MAOB, MAP3K9, MAP6, MARCHF4, MB21D2, MCUB, MDFI, MDGA2, MEGF6, MET, MEX3B, MFAP4, MFAP5, MGAM, MGLL, MGP, MID1, MID1IP1, MMAB, MMP12, MMP3, MMRN1, MN1, MPP7, MRC2, MSMO1, MT2A, MTHFD1L, MTLN, MTSS1, MVD, MVK, MXI1, MYEF2, MYH10, MYH3, MYRF, MYZAP, N4BP2L1, NAALAD2, NALCN, NAV1, NAV2, NBPF14, NCAM1, NDRG2, NES, NFASC, NFIX, NGF, NID1, NNMT, NOTCH2, NOX4, NOXRED1, NPW, NPY4R2, NR1H3, NREP, NRP2, NTNG2, NTRK1, NTRK3, NUAK1, NXPH3, NXPH4, OAF, OCIAD2, OGFOD2, ORC6, OSTF1, OXTR, P2RX6, P2RY1, PACS1, PALLD, PCDH19, PCOLCE, PCSK9, PDE1C, PDE3B, PDE7B, PDLIM3, PDLIM5, PFKP, PGM2L1, PI16, PIEZO2, PIP5K1B, PKMYT1, PKP2, PLA2G4A, PLA2G7, PLA2R1, PLAU, PLCB4, PLCG2, PLEKHA6, PLEKHB1, PLK2, PLOD2, PLPP4, PLPPR4, PLS3, PLXDC2, PODN, POLQ, PPARGC1B, PPFIA4, PPFIBP1, PPFIBP2, PPP1R12B, PPP1R13L, PPP1R3C, PRDM6, PREX1, PRICKLE1, PRKAR1B, PRKCB, PRKD1, PRR15, PRUNE2, PSG1, PTCH1, PTGDS, PTGER2, PTGIS, PTH1R, PTPRD, PTPRN, QPCT, RAB11FIP1, RAB3B, RAB3IP, RAB42, RAB7B, RAI14, RAI2, RAMP3, RAP1GAP, RAPGEF4, RARB, RARRES1, RASL11B, RASSF2, RASSF9, RCOR2, RERG, RETREG1, RFLNB, RFTN2, RGCC, RGMA, RGS4, RGS7, RIMS3, RPL22L1, RPS6KL1, RRM2, RSPO1, RTN4R, RUNX1, RUNX2, S100A3, S100A4, S100A6, S1PR5, SALL4, SAMD10, SAMD13, SBSPON, SCAND3, SCD, SCG2, SCN4B, SCTR, SCUBE3, SDK1, SEL1L3, SEMA3A, SEMA3B, SEMA3C, SERP2, SERPINB9, SFRP4, SGK1, SH2D2A, SH3RF1, SHANK2, SIK1, SIRPA, SKA1, SKIL, SLC17A9, SLC19A2, SLC1A7, SLC22A23, SLC26A7, SLC2A12, SLC2A5, SLC2A6, SLC2A8, SLC35F2, SLC35F3, SLC37A2, SLC43A2, SLC49A3, SLC4A4, SLC67A2, SLC68A1, SLC9A7, SLCO4A1, SLFNL1, SMAD6, SNTB1, SNX30, SORBS2, SORCS2, SOX6, SPART, SPC24, SPIRE2, SPRED3, SPSB1, SQLE, SQOR, SREBF1, SRGAP1, ST3GAL5, ST3GAL6, ST6GALNAC3, ST8SIA1, ST8SIA4, STAC2, STAG3, STARD4, STK32B, STK40, SULF1, SVIP, SYNE2, SYT7, SYTL2, TBX18, TBXA2R, TFPI2, TGFBI, THBS1, TIMP1, TIMP3, TLCD4, TLR4, TMC1, TMCC3, TMEM215, TMEM26, TNFSF10, TPD52L1, TRIB2, TRIM47, TRIM63, TRPA1, TRPC3, TSC22D1, TSPAN12, TSPAN2, TUBA3E, ULBP1, USP2, USP54, VCAM1, VDR, VLDLR, VWA1, WNK4, WNT4, ZBTB18, ZFHX2, ZFHX4, ZFPM2, ZMAT1, ZNF185, ZNF367, ZNF681, ZNF726, ZNF853, ZSWIM4
